Paper: PMC11893896
Source: Rummagene, which extracts columns of genes from supplementary tables. Genes are given as human symbols even where the study used another organism, and not in the table's order.

Column: 41467_2025_57546_MOESM4_ESM.xlsx-Sheet1-Unnamed_1
Genes (632): GTF3C3, DOCK9, ARFGEF1, SRPK1, PDZRN4, RPL13A, MATR3, SMARCA4, PIK3C2A, NPEPPS, TJP2, SLC25A5, RPL15, DNMT1, ITGA3, DHX37, FLNA, IPO11, NCAPD2, MYO1B, HNRNPUL2, RPL13, HSP90AB1, ZC3H13, L1CAM, HBD, PLCG1, KTN1, CDC42BPG, TSR1, HSPA9, NUP205, ATP2A2, PPP1R21, SLC2A1, DOCK7, EIF3C, DHX16, ZNF316, SBF1, LAMC1, RBM10, BMS1, NOMO2, POLE, IPO7, NOTCH1, IQGAP1, OGA, HYOU1, RNF40, MYO1E, TRRAP, PLXNB2, CTNNB1, DSP, PLCB3, ACTN4, MCM2, RBM25, RPL12, UBE4A, KDM1A, POLG, ZNF25, MKI67, AGL, KPNB1, PTBP1, EEF1A2, RRP12, MTHFD1L, PTRH2, SP9, TUT7, EIF4G1, PHRF1, PDS5A, RPL7, ILF2, DDX39B, JUP, ACIN1, DHX29, SACK1H, FNDC3B, PCDHGB3, HSP90AA1, NOTCH2, MON2, HNRNPUL1, THRAP3, SF3B3, THOC2, NOP2, SEC24B, SYMPK, SIRT1, CHD4, ACTB, TNPO3, U2SURP, MARF1, SMCHD1, ATXN2, MTHFD1, MYCBP2, CDH1, HTATSF1, ACTN1, RBM19, RPL21, EFL1, DIS3, CDCP1, FKBP5, SPECC1L, POLD1, MAN2A1, IPO5, G3BP2, HECTD1, ACLY, BTAF1, RPL10, DDX54, HSPD1, NEK9, YTHDC2, SUPT16H, MMS22L, IGF2R, HSP90B1, TRMT1L, PPP1R9B, ZC3H18, MYH14, KRI1, RAD50, HBA1, SETD3, SMC3, ILF3, XPO4, TUBA1B, SUPT6H, KIF11, RBBP6, DHX30, AFF4, RPS8, RPL30, SPTBN1, MTREX, RPS27A, TOP2A, RPN2, RPN1, EPRS1, TCOF1, PFAS, RPS3, SNRNP200, DOCK6, CDH3, PODXL, CLUH, HSPA8, FLNB, MYO6, SRRM1, HDGFL2, TKT, RPL27, RPL11, MACO1, TFRC, RPL9, ATG4A, POLRMT, POLR2B, ESYT1, ADAR, MS4A14, CTDP1, MYO18A, RNF20, HACD3, ARHGEF12, MYOF, GANAB, CD44, KARS1, ZNFX1, UBR2, PPIG, TRIP11, FYCO1, SND1, USP7, CPXCR1, CD109, ATP2B1, SMARCA5, PIK3R4, INTS1, EEF2, GP1BB, FAM184B, MPRIP, SART3, KIF21A, USO1, NUMA1, FBXW12, KRT1, MET, DCDC2B, RPS9, PPP4R1, IWS1, LAMC2, KDM5C, MCM5, POLA1, DOCK1, DROSHA, PRP4K, FLII, FRYL, HEATR1, SEC23IP, GTF3C1, SLK, DCTN1, RPS16, RPL37A, ITPR3, CFAP74, CTCF, PRRC2C, ENO1, TM9SF2, MAP7D1, MTOR, TRIO, LDHB, UBE2O, RAB3GAP1, MIA3, PRH1, HIP1R, MOV10, RPL23A, SRRM2, ABCA13, AKAP13, CLIP1, RIPOR2, STAG1, PI4KA, DHX57, UPF2, UBA6, RANBP6, SEC31A, SURF4, PRKDC, CWC22, P4HB, COPA, TJP1, WDR11, PKM, PNN, PLXNA1, EHBP1L1, SEZ6L2, KIF5B, NCSTN, NCAM2, FKBP9, EPPK1, GLG1, DLAT, SLTM, UGGT1, RPL7A, MYO1D, HEATR5B, AKAP12, ALCAM, OR4N5, SUGP2, UBR4, PNPLA6, SLC7A5, FTSJ3, RPS3A, TBR1, ZC3H4, RPL17, USP11, TPP2, ATP6V0C, EFTUD2, PTK7, XPO5, FAM120A, PRPF40A, DDX5, USH2A, CANX, FTH1, NOL6, MED23, RPL36, HSPA4, DAXX, PPL, RTN4, IPO4, DDX17, NAA15, XPO1, LY6G5B, PARP1, ASPH, KAT8, ROCK2, PRRC2A, PZP, AP2A1, CTR9, UBE4B, NCKAP1, ZFR, PA2G4, ADH5, ATP5F1A, URB1, GEMIN5, SON, TECR, UPF1, SMC1A, MSH6, TOP1, SCRIB, CSE1L, ECPAS, RELCH, OSBPL8, SNRPD1, DST, UBR5, PCM1, SRSF11, MACF1, NOLC1, HSPH1, PUF60, POLR1A, RPL4, CYP21A2, AARS1, RFC1, DHX8, PNISR, DSG2, CAD, ALB, ANKRD17, HM13, POP1, KRT10, CLTC, HMGB1, NUCLEOLIN, TLN1, BAG6, EIF3A, ITGA2, PDE7B, GOLGA2, MYO5C, TANC1, EIF3L, SRPK2, SART1, GEMIN4, PPP1R12A, SLC16A1, SLC25A3, LDHA, LMNA, CEP131, POLR2A, UACA, XRN1, PKN2, ACTC1, SIN3A, EEF1A1, RPL18A, ITPRID2, ASCC3, SFPQ, TUBB, ITGAV, ATP1A1, SLC3A2, MYH10, KRT9, ITGA5, LARP1, NUP155, IARS2, USP10, LAMP1, KRT16, PITRM1, VCPIP1, AP3B1, ZNF283, RAI14, NAT10, UBA1, LRRFIP1, CLPTM1, ZNF835, GOLGA3, LARS1, PDCD11, SPTBN2, DDX24, ATP5F1B, ITIH2, DHCR24, EIF5B, ITGB4, ATP5MF, RPS6, PAXBP1, FLNC, GPC1, TOP2B, DICER1, KAT7, RPL18, TRIP12, NRDC, POLR3B, PTGFRN, MGAT3, MYH11, EPB41L2, G3BP1, CDK12, LAMP2, HSPA5, LDLR, PROM1, ZRANB3, COL11A1, CYFIP1, SMG8, GCN1, EEF1G, RPL3, GBF1, ECE1, SLC38A2, RPL6, CHERP, SEC61A1, DBN1, RAN, CAND1, PTPRF, USP37, MTCL1, MYBBP1A, CNOT1, TCERG1, MCM6, DHX9, ITGB1, KRT2, DAG1, VWA8, EDNRB, NUP210, DNAJC13, WDR1, TRIM28, SHROOM3, RPS26, ITGA6, ETFA, MYO5B, ARHGAP32, RXRA, DIAPH1, NKTR, SF3A1, DDB1, GOLGA4, SRRT, IPO9, SCD, BAZ1A, EPHA2, SUPT5H, TMEM33, IARS1, SMC6, AQR, VCL, XRCC5, MCM3, NEMF, TPR, GTF2I, SF3B2, HSD17B4, PRPF8, FANCI, DCBLD2, PLEC, IPO8, RPL27A, EIF3B, HNRNPA1, TMEM258, ANKFY1, CPSF6, CPD, CCAR1, DCAF1, SLC4A1AP, SLC1A5, XPC, PFKP, MAP4, ANGPTL1, RPL10A, PSMD2, TBCD, KIF4A, ATP8B4, RPS4X, DYNC1H1, DDX46, JMY, FTL, VARS1, SEL1L3, RICTOR, CYFIP2, HNRNPK, H4C1, MYO5A, PSME4, TMBIM6, SMC2, PTPN23, CDK11B, LRPPRC, LAMB3, AP3D1, GAPDH, AEBP1, NASP, KRT5, SPTAN1, CCAR2, HEATR6, EZR, EVPL, MED12, VIRMA, CDC42BPA, PSMD1, NUP133, HUWE1, ESF1, ZNF574, QSOX2, SF3B1, NPM1, RPL23, RRBP1, RECQL5, CKAP5, HELB, USP48, FASN, CAPRIN1, MYO1C, DDX21, EXOSC10, AHNAK, PRMT1, SMC4, EGFR, HELZ, CORO1C, PRAMEF20, WASHC4, KRT18, RPL5, RPL24, VCP, UBAP2L, RPL14, TMOD4, ANXA5, SMC5, ELP1, PLCG2, TJP3, RANBP2, ADAM22, HDLBP, DDX42, LAMB1, EPS15, LAMB2, HNRNPU, MYH9, CHD2

Column: 41467_2025_57546_MOESM4_ESM.xlsx-Sheet2-Unnamed_1
Genes (1664): PI4K2A, SEC23A, ESD, EEF1A1, IDH3B, BAIAP2, SRSF7, DNM2, PCK2, GRPEL1, SLC44A1, LMAN1, NME1, ABHD14B, EIF3D, SRSF2, UGP2, HSPA9, CYP4F11, KAT7, HNRNPUL1, ADGRG4, PYCR1, KRT80, RBM22, PLOD1, ADK, ETFB, ESYT2, PPP5C, RPL7, COX4I1, MSH2, NACA, PFN2, ACSL4, TMTC3, CTBP1, YWHAQ, H2AC20, UBE4B, SDAD1, TOP1, TNPO2, PSMD14, NMD3, CCT8, NIPBL, GPD2, GAPVD1, MDH2, RPL30, MRPL27, PFAS, PRKAR1A, RPL27A, EMC1, RPP30, QTRT2, RPS27, NCLN, IDH2, MRPS2, LONP1, MRPS12, SEPTIN2, SPTAN1, VANGL1, SPATS2, SLC39A14, ACAT1, ABHD11, CSDE1, MAP2K3, IGF2BP2, NLE1, SUGT1, OSBPL9, CSTF3, UNC45A, NAA50, UQCRQ, HCFC1, ARHGDIA, DDX5, CUL2, LRBA, PSMA2, RPF2, CKAP5, EIF2S3, PSMA5, UHRF1, NIBAN2, TBCE, HNRNPL, ARG1, STIP1, EIF2B4, IGF2BP3, MAP2K2, YKT6, KRT6B, ALYREF, ATP6V1B2, CSNK2A2, ACVR2A, NFKB1, PRKCD, RPL37A, SEPTIN11, RFC3, XPO1, MRPL2, SGPP1, LUC7L2, CPSF3, NCDN, RPS10, USP14, SUPV3L1, PAIP1, TMED10, RBM12, KDM1A, SIN3A, PRPF31, NHLRC2, STEAP1B, RPL13, AGO2, TECR, H1-0, PRKACA, SLC25A1, ROCK2, BAG6, TRIM72, SPAG9, ANP32E, PSMB6, MARVELD3, ADRM1, TGM1, USP39, RALA, TRIP13, RAB5C, IWS1, M6PR, NUP133, HIP1R, NUP205, AP3M2, NT5DC2, SERBP1, MRPS26, RPL27, DNAAF5, VDAC3, PSMD11, CTR9, MIPEP, PNO1, PTBP1, SLC3A2, SIPA1, HMOX2, VPS26B, PDCD4, KCNK1, FLNB, PDLIM5, AREG, PTPRF, RPS20, BTF3, TXNRD1, MRPL47, SRPRB, ARFIP1, LSM14A, DPY19L1, ALDH7A1, NEK10, CAPZA1, EIF2AK2, UBR4, PDCD11, RPL17, SERPINB1, SERPINB6, SLC37A3, OSBP, TMEM41B, TM9SF4, AGXT2, PPP2R2A, PTGES3, ATP5PB, GSDMA, PTGR1, BZW2, RPL38, GSR, ACAD9, BUD31, MDH1, SNRPD2, NKRF, SSRP1, DNAJA2, EIF2S1, TRMT1, PSMD6, COPB1, TCERG1, FLAD1, AIMP2, ASPH, BUB3, GNL3, RAB1A, TFCP2, ACADSB, ATAD3A, MCM2, RPL3, CKAP4, SRRT, ALDOC, TARS1, ACADVL, HERC2, NPC1, DHX37, TPI1, EFTUD2, TRAP1, MMS19, PRKAG1, MYDGF, MBOAT7, RPL21, DNAJC16, KIAA1958, DECR1, PNP, RPS6KA3, SSB, GSK3A, RRAS2, TES, RPL35A, EIF4A1, GULP1, TMEM258, HNRNPLL, AKR7A2, PSMG1, USP15, RAP1B, PSMD1, STT3B, SNRPA1, YWHAZ, DSG1, KLHDC10, HELZ2, AARS1, OTUB1, ELP3, HSPD1, ARPC4, JADE3, YARS2, SURF4, EIF3C, TBCD, CPT1A, TBL2, WASHC5, RAD23A, PRPS1, TBL1X, USP7, MRPL3, TMPO, UBA52, GNE, HDHD5, GGCT, CCDC86, NCSTN, PSMC6, TMEM214, KRT14, MRPL11, NDUFA9, PCBP2, ANXA7, ADH5, VWA3B, EEF1A2, HP1BP3, OSBPL11, TTC4, THOP1, NME2, NOSIP, SDF2L1, KDELR2, RPS16, MRPL4, ARMC1, NUDC, RDX, EDC4, SLC25A13, CNOT1, OXNAD1, SHKBP1, MRPL24, KLHDC4, ANP32B, EPHX1, NDUFS3, RPL6, PPIL1, CUL3, RPL22L1, PSMC5, LNPEP, PPIB, RPS18, MRPL10, PEPD, RRM2, CPNE1, POP4, NFKB2, RSL1D1, LRRC47, RPL11, CACHD1, TRIP6, IDH3A, NUP98, TRIM25, NUP210, UBE2Z, PHB2, SEPTIN9, PDIA4, PGM3, RABGGTB, FTL, SUPT16H, DHX30, ATIC, LAP3, ELP6, KLHL27, AIFM1, HNRNPH1, ECHDC1, DNAJA1, ILF2, ACAA1, PHGDH, HSPA14, TEAD1, SLIT2, RHOT2, MCRS1, DOCK7, SPCS3, ING5, ITGB5, SNX2, ALOX12B, SPTLC1, CSNK2B, ACTA1, GHITM, PC, CENPV, PSMC3, HARS1, ASL, S100A8, GNA13, CPSF1, FARSA, RRP1B, MTPAP, EIF2A, MGST1, RPS7, CAPZB, PTPA, GYS1, PSMA3, ME2, AP1S3, TSN, GSPT1, PHF6, SCARB2, OGDH, GNAI1, ILKAP, EIF2S2, ACBD3, NDUFS7, HNRNPAB, PSMA7, PDP1, ABCC1, OXA1L, FDFT1, KPNA2, RPA2, RECQL, USP5, PCYOX1, RAB14, CLPTM1, IMPA1, GNAI3, GBF1, FBL, PHB1, RRAGB, GAA, LIMA1, PRPF40A, CLUH, API5, CANX, FAM177A1, YWHAG, DDX31, AP1M2, HTATSF1, EXOSC9, DHX38, DDX17, GAPDH, SRP14, SNX27, POLR2B, LIG3, MTHFD1L, GPI, EXOSC10, NCEH1, APOOL, CLIC5, TCF25, SND1, MAOB, DCAF1, HRNR, FGD3, CMAS, POLDIP3, TKT, PPCS, BYSL, PSMD5, GAPDHS, NCAPD2, DIRAS2, RUVBL2, SLC25A11, GPAA1, CNDP2, EEF1D, HELLS, DDX54, PITPNB, MYO1C, TMX2, P4HB, HADHB, CFL1, FTH1, CAPNS1, RPL13A, MRPS22, EPCAM, EFHD2, PLD2, FASTKD2, KITLG, MRPL44, EPS8L2, ITGA3, ERCC3, MYO18A, SORD, PIP4P1, ACSF3, OSBPL8, PSMD12, ABCE1, SCAMP3, HSD17B4, GMDS, TM9SF3, HNRNPM, KPNB1, XAB2, FUS, SLC38A2, SHMT1, ARF5, DHX32, PAK1IP1, PLPP2, VAPA, SLC25A10, WDR33, PLS3, RPS19, FAR1, EXOSC3, METTL15, TRPA1, GALM, DRG2, DPYSL2, DYNC1LI1, NUP54, AP2M1, EIF4A3, MCM5, PPA2, SMARCA5, ACOT9, OXSR1, CUL5, GSTP1, ATP6V1D, XPO6, APEX1, WDR3, SEC63, IQGAP1, DOCK10, LARS2, BSG, USP9X, EWSR1, KRT78, COPG1, C8orf33, RPL12, CCT7, KRT9, STT3A, HM13, ETFA, SBDS, DIS3, RBM14, STAT3, CSNK1D, SMPD4, PRDX5, RPS9, AKR1B1, DIMT1, PIGT, SARS2, EMG1, HSP90B1, MRPL18, POLR2H, EPB41L2, TSR1, VPS33B, SLC2A1, VAPB, SLTM, HMGB1, CD9, NARS1, F11R, NONO, AP1M1, RTN4, BTAF1, MAGT1, MINPP1, RAB3GAP2, EIF3H, THRAP3, PPP2R1B, CPNE3, RPS26, PTGES2, EIF4A2, CTNNBL1, MLEC, TFG, RPS25, CHMP2A, HDLBP, CLCN7, HSPA4, BLVRB, PTK7, CSE1L, OLA1, UBE2D1, VMP1, PTK2, TSPAN3, CAND1, PSME3, NUDT19, UQCRC1, PPA1, PDS5B, LAMP2, EIF3B, TUBG1, NPM3, SNRPD3, LLPH, PPP3CA, COLGALT1, RCC1, SLC38A1, PSMC2, DCD, STRAP, ADAR, RUSF1, IMMT, USP10, XPO5, NOC2L, EXOSC4, RFX4, BRCC3, RNPEP, ARF4, RAB2A, NOP56, MOV10, SUCLA2, DAP3, SYNGR2, MFGE8, GDI2, RPS23, EIF3G, USP3, UBA6, NUP160, CDC73, CIRBP, ATP6V1A, OXCT1, LLGL2, MAP4K4, FGA, CCAR2, PABPN1, NDUFV1, NOP2, YIPF5, CDC40, GEMIN4, U2SURP, AGPS, ARPC1B, TM9SF2, RPS8, PPAT, AP2B1, EXOSC2, RBMX, CORO1C, SDCBP, DNAJC7, NDUFS2, EIF3I, DDX20, MYO1D, DBR1, KIFBP, PIP4K2A, TOMM40, NQO1, RFC2, TWF1, IPO9, HADH, DCBLD2, TALDO1, FLII, CASP14, COPS3, APEH, LRRC40, PFN1, ZNF234, SENP5, PSME1, TOMM22, PRKAA1, RPN2, DPP3, EIF3L, TIMM44, SNRNP70, DHX16, ELAC2, SCART1, SACM1L, NCBP1, KRT10, ABHD10, PA2G4, TRRAP, MTAP, SET, BUD23, PAPOLA, MPDU1, COPB2, DRG1, RPL32, MTDH, SSBP1, HSPA8, RPS6KB2, CSTB, ATG4B, PGM1, PAK2, RPLP0, PKP3, ACO1, ABCF3, CPSF7, HAT1, RPL28, HNRNPU, RAB10, SRP68, POFUT1, SDHB, FBXO22, DPCD, PCYOX1L, AP3M1, SPATA16, PTGFRN, FUBP1, COMT, PABPC1, GPAT3, TUBGCP2, AP3B1, BCCIP, CDC27, TRIM59, TCP1, GTF2I, ANXA4, NPEPPS, RPL18A, PABPC4, APRT, NSDHL, ACO2, TUBA1B, LMAN2, TIAL1, RGS4, UBA2, SAE1, SUB1, ATP1A1, OGFOD1, ANXA5, SCAMP1, RPL36, EIF4G1, GNB1, IARS1, GNPDA1, PLCG2, XPOT, OLFML1, PSMB5, EIF3K, HMGCS1, EIF5A, FLNC, IARS2, SPATS2L, ACTR1A, KPRP, SEC61A1, HBS1L, FEN1, VDAC2, UBA1, RPS6, SEPTIN7, SF3A2, CALR, DDX24, ENDOD1, MRPL19, ABCD3, CARM1, MTA1, RPS5, NSF, PDE12, DCTN1, FDPS, TMED2, GPX1, MRPL45, RPS29, RPN1, ALDH9A1, WARS1, PAK4, ALDH3A2, PDCD6IP, YWHAE, LTF, SYNCRIP, MRPS27, CCNT1, SLC7A5, AAMP, ATP6V0C, EZR, MAPRE1, LRPPRC, OAT, UQCRC2, GAR1, B4GALT1, THOC2, ARPC3, PSME2, RAB8A, HACL2, XPO7, PSMD8, TNPO3, RFC4, BAIAP2L1, USP19, FASTKD4, ITGA5, MYO1B, AK6, NCAPG, RPS24, NAA25, DEK, EIF5B, NPTN, HNRNPA0, PSMD13, HSP90AA1, L2HGDH, MRPL14, UQCR10, TIMM50, HNRNPC, AQR, DNAJB1, UCHL5, GCAT, KRT18, RAB1B, CDC5L, SOAT1, PPP2R1A, FHL2, PYGB, NMT1, CTNNB1, HSPH1, MTA2, QSOX2, NUDT21, SRP72, CCT2, RPL24, CAPN1, TOMM70, PSMD7, HEATR1, IGF2R, TLN1, CYCS, PELO, MSN, AFG3L2, ATP6V0A2, TXNL1, ALB, ABHD12, RPUSD3, IDE, PSMC4, MRPL15, ILF3, PPP4R3A, PDHB, CAD, SUN2, HPRT1, EEF1E1, SSR4, AP3D1, XPO4, ARPC2, MT-ND4, TTLL12, CCT3, SEC24B, MRPS5, MAL2, GAK, ACOX1, INTS14, ETF1, SCFD1, ADARB2, MYO6, DIAPH1, FXR1, PARP4, RAN, CISD1, FDXR, NCKAP1, KRT79, ACTL6A, CCT5, FUCA1, PRPF3, KARS1, GET4, RO60, RER1, CAVIN1, ESYT1, GLS, SPCS1, PUS1, ASCC3, ORC4, CYC1, YIF1B, KPNA3, MRPL20, GEMIN5, EIF5, ATP5PO, UBE2O, DYNC1I2, RPL31, RBM12B, CDK1, PSMA4, EVPL, RHEB, SPTBN1, TUBB2A, GLOD4, GET3, SEPTIN8, MCM4, CARS1, SMC1A, GTPBP4, COPA, MCM6, RPL23, RPS15A, HSPA1B, TNPO1, PRPF19, RPS14, NRBP1, SERPINH1, EXOSC8, ABCF1, TMED7, PPP6R3, LUC7L, MAPK1, RANGAP1, CDS1, EIF2B1, FLG, LANCL1, FBXO34, ORC3, LPL, CRABP2, PSMB3, TPP2, SF3A3, BRPF3, DKC1, FH, CRNKL1, PSMB1, DDB2, SF3B1, ANXA11, CUL1, NXF1, EIF4G2, DDX10, YWHAH, FAM162A, EML4, RPS11, HNRNPA3, ALDH1A3, WDR1, RRM1, GNL2, UTP15, NELFB, PPP1CA, PRKAR2A, SNRPB, RPS4X, ANXA3, ARHGEF16, SEH1L, NAMPT, LBR, BCLAF1, RPS3, HACD2, ERCC2, PRDX4, CCT6A, TUBB3, FTSJ3, JUP, HMGB2, ARHGAP18, MRPS7, PTRH2, HLA-B, PAICS, PPP6C, NSA2, MDN1, ITGB1, SCARB1, PLD3, LRRC59, NAP1L1, GSTO1, HUWE1, APMAP, RPL7A, UGGT1, GBE1, RIOK1, CAPN2, LMNB2, NUP85, SRP54, KDSR, CHD2, S100A9, TRIM38, SLC4A7, AK2, GCLC, RMDN1, FOXK1, PSMA1, DLST, EIF3M, SLC35B2, NUP188, OGFR, WRNIP1, ANXA1, FSCN1, SYMPK, RPL34, HSPB1, PSME4, PSMD4, ADD3, APIP, CTNNA1, GSS, GK3, CYRIB, TRIM22, UBE2N, POLQ, CISD2, NAPRT, SCYL2, TAF1L, PSMA6, TBL3, MT-ATP6, DNMT1, SCN9A, EIF3E, DSC1, GALE, CASP6, FAM86B2, XRN2, ARL8B, PUF60, MTHFD2, CPSF2, SARS1, GTF3C4, RUVBL1, AP1G1, MOGS, TBC1D31, RPS17, SRM, DSG2, RAB21, DHCR7, TMEM70, HLTF, CTNND1, WDR5, RCC2, CRYZ, TRIP12, CDC23, RAP1A, TMEM43, CLN3, TMED9, RPS3A, SUPT6H, DCXR, ILK, ZDHHC4, SLC25A3, UFL1, MRPS18A, THOC3, DLAT, PCBP1, RARS1, CNP, SLC44A2, JADE1, TIPRL, DPM1, PDHA1, PREP, MTREX, CD151, ACOT7, CCAR1, CYB5R3, YBX1, FECH, PICALM, KRR1, NCAPD3, STAMBP, PITHD1, OGT, SRSF3, DDX19B, PCDHAC2, BZW1, EIF1AX, PSMG2, AP2A2, GLUL, HSDL1, EIF3F, GFM2, SRPRA, SCD, CDIPT, RPA1, PTPN1, RALYL, MT-CO3, GMPR2, BRINP3, FAM120A, CERS2, VCP, PSMB7, ISOC1, ECI1, ELOVL5, QTGAL, CLIC1, DDX3X, HMGA1, DPP9, SMU1, ATP5F1C, RHOT1, SLC25A5, ZMIZ2, FUCA2, ANAPC5, AHCYL1, MYO9B, PDIA3, UBLCP1, GDI1, HNRNPA2B1, KYAT3, PCYT2, PRDX1, PMPCB, ANXA6, COPS4, CLDND1, NOL11, POP1, ZC3H15, TRIM21, ATP13A1, RBM39, NUP107, CLIC4, SNRPD1, ARHGEF2, RAP1GDS1, COTL1, BCAP31, RAB11A, RPL4, ABCF2, CIAO1, GTF2H2, FABP5, COPE, RNMT, DHX57, MRPL16, UTP25, APOBEC3F, ANAPC4, ITGB4, LIG1, MT-CO2, NAA10, HNRNPF, PRDX6, SEC31A, ITGA6, CYFIP1, TTC27, ATXN10, CAPZA2, RPAP1, ATP5F1B, HNRNPD, CUL4B, DDX46, FTSJ1, EIF6, DHCR24, KPNA4, ERO1A, FAM3C, PES1, DNAJC13, MYH10, PCID2, RPL14, CDCP1, PPID, VPS26A, SC5D, HSD17B11, CNIH4, VPS35, CDC42, HSDL2, HIC2, SLC25A18, SFN, TRIM28, CD59, UMPS, THUMPD1, SMC2, G3BP1, MARS1, SRC, RRP12, SEPTIN10, MATR3, MCM3, APCDD1, PAPSS1, NLRP2, ATP5F1A, GNL1, SLC25A4, OGA, GPS1, COPG2, SLC16A1, LARS1, ALG1, ACTN1, ME1, PPP1R7, DDB1, PGD, GFM1, SLC1A5, AKR1A1, TFRC, CAT, SFXN1, HSPA5, SMC4, LYZ, NEMF, DDX49, ATP2B1, STAG2, MAGOH, CCDC47, CD63, FAM161B, IER3IP1, KLC1, HNRNPK, HSD17B12, CDC37, PSAT1, ZMPSTE24, CACYBP, TRMT2B, RELA, RHOA, NDUFB4, RTCB, LMNB1, GATD3, NOC3L, SFPQ, PRKACB, H2BC21, H1-3, NOMO2, TGM3, MAGEB2, SEC23B, PRPF6, NOP53, CSNK1A1, PSMD2, YARS1, RPS27L, H2BC18, SACK1G, SGPL1, GFUS, IPO4, RPS13, UGDH, BCAT2, VPS29, NDC1, PRDX2, ATP1B3, KRT6A, MRTO4, NHP2, UCK2, TMBIM6, ALCAM, LSR, PIP, MRPS28, WDR18, SRSF1, TBCB, MYOF, CTH, KRT19, RPL15, TUBA1C, U2AF2, CORO1B, LETM1, YTHDF3, PPCDC, DDX18, JADE2, SMC3, EPHA2, MCM7, BRD1, RFC5, NUP93, DDX42, VCL, MED23, POR, PAFAH1B1, HNRNPA1, NAT10, RPP38, TWF2, RNPS1, INTS3, SEC24C, SYVN1, PSMD3, KPNA6, SAAL1, TKFC, SNRPA, COPS6, SFXN4, RANBP2, RPL10A, INTS11, ELAVL1, CCZ1B, DDX41, FARSB, ECPAS, GNB2, EGFR, GFPT1, ANKHD1, SLC16A3, RPL5, ACTR2, RB1, CHTOP, EEFSEC, EBP, MYO1E, CDK11A, WDR77, GALNT2, TUBB4B, POLE, MRPL37, NEDD8, EBNA1BP2, GNA11, ELP1, RBM25, RPS2, FLG2, GLDC, RAC1, DDX47, ARHGEF1, UPF2, NDUFB9, RNH1, SMS, GTF3C1, ARL1, TBK1, SRSF5, IPO5, KRT16, AP2S1, TARDBP, MYBBP1A, COPS5, FLNA, CA2, MAP2K1, RAB6B, SHPRH, WDR6, ACTB, KRT1, PSPC1, PWP2, NPLOC4, TEX10, GTF3C5, IVD, ATAD3B, CCT4, CS, VTA1, WDR45B, UBE2K, AGPAT5, NAA15, RRM2B, OR1M1, GANAB, NSUN2, NOB1, ENOPH1, DHFR, STXBP3, GNPAT, PALLD, SF3B3, KIF5B, KRT17, LSM2, ZNF622, ERMP1, HSPA4L, GAN, AP2A1, UBE2M, ARCN1, URB1, SLC25A15, MT-ND5, BLMH, ARFIP2, FAH, ACTN4, DSTN, CTPS1, GLG1, USO1, NUCLEOLIN, MAT2A, RPL8, PSMB2, AHNAK, NUP155, HYOU1, HDAC2, ZNF512, ITPR3, REEP5, TATDN2, DNAJC3, RPTOR, TMEM205, PELP1, ATG9A, PLIN3, FAF2, DARS2, TMEM33, NUDCD1, UFD1, RPL23A, MAN1A1, PPP2CB, IPO7, FKBP5, MCMBP, PDS5A, COX15, DLD, DDOST, NT5C2, PTCD3, RABL6, QARS1, PUS7, AZGP1, CNST, ESRP1, NNT, FANCI, RPL26, ARL6IP5, MRPS9, SERPINC1, RPL36AL, HNRNPR, ANAPC1, TELO2, CSNK2A1, LAMP1, CHORDC1, RAB7A, ARHGAP1, SLC27A4, MTX2, SNRPE, BLVRA, DDX6, EIF2B5, WDR26, SRPK1, KIAA0408, KRT77, NOP58, SPCS2, UBR2, PYGL, PSMB4, DNM1L, AHSA1, ITGAV, HSD17B10, TXNDC5, ECH1, GDAP1, SHTN1, UBR1, AGL, KHDRBS1, KRT2, SART3, RAB7B, PGAM5, NDUFA13, RPL35, DPH7, PPIA, CKB, CCDC88B, PLEC, DAZAP1, KIF4B, PGM2, EIF4E, SEC23IP, ADSS2, RACK1, CAV1, HEATR6, CC2D1A, ACTR3, CSPG4, NDUFS1, TRA2A, MAP4, RPSA, FAT2, RPL18

Column: 41467_2025_57546_MOESM9_ESM.xlsx-Figure_6-Fig_6i
Genes (8): CEP63, CEP57, CEP192, SASS6, KAT7, PLK4, STIL, CEP152

Column: 41467_2025_57546_MOESM9_ESM.xlsx-Fig_S5-Unnamed_1
Genes (30): SPICE1, CEP63, CEP170, CEP55, POC5, CEP68, CEP152, CNTRL, CEP135, LRRC45, CEP89, CEP192, CEP85, CPAP, ODF2, CEP128, CEP78, PLK4, KAT7, SASS6, CEP164, CEP83, OFD1, CEP290, CEP120, CEP250, AURKA, PCNT, STIL, CEP57

Column: 41467_2025_57546_MOESM9_ESM.xlsx-Fig_S5-Unnamed_10
Genes (22): ODF2, CEP128, CPAP, CEP83, OFD1, CEP55, CNTRL, CEP290, CEP164, CEP68, CEP250, AURKA, POC5, CEP120, PCNT, CEP85, LRRC45, CEP135, CEP78, CEP170, CEP89, SPICE1

Column: 41467_2025_57546_MOESM9_ESM.xlsx-Fig_S7-Unnamed_1
Genes (6): ACADS, ACSS2, ACOX1, GCDH, ECHS1, ACOX3
